Paper: PMC10067078
Source: Rummagene, which extracts columns of genes from supplementary tables. Genes are given as human symbols even where the study used another organism, and not in the table's order.

Column: CAM4-12-7639-s009.docx-1-Gene; CAM4-12-7639-s009.docx-2-Gene
Caption: Table S1. Table S2. Table S3. Table S4. Table S5  Click here for additional data file
Genes (270): ADA2, ADAM9, ADAMDEC1, ADCY7, AIM2, ALOX5AP, AMPD3, APOC1, APOE, ARHGAP1, ARHGAP15, ARHGAP45, ARHGDIA, ARRB2, B2M, BCL2A1, BIRC3, BSG, BTK, BTN3A3, C1orf54, C3AR1, CASP1, CCL13, CCL18, CCL19, CCL2, CCL5, CCL8, CCR7, CCRL2, CD14, CD163, CD19, CD33, CD37, CD38, CD3D, CD3E, CD3G, CD44, CD48, CD52, CD53, CD59, CD69, CD79A, CD79B, CD84, CD86, CD8A, CD8B, CDH6, CLEC7A, COL16A1, COL1A2, COL3A1, COL6A1, COL6A3, COL8A1, CORO1A, CORO1C, CPVL, CRTAM, CSF1R, CTNNA1, CTNNB1, CTSC, CTSL, CTSS, CXCL10, CXCL11, CXCL13, CXCL9, CXCR4, CXCR6, CYBB, CYTIP, DAPK1, DOCK2, DSP, DVL1, DVL3, E2F1, EFNA5, EPHA2, EPHB2, EPHB3, EPHB4, EVI2A, EVI2B, FCER1G, FCGR1A, FCGR2A, FCGR2B, FCGR3A, FCN1, FGD1, FGL2, FGR, FLI1, FLNC, FMNL1, FN1, FNBP1, FOXM1, FYB1, GBP1, GIMAP4, GNLY, GNPTAB, GPNMB, GPR171, GPR18, GZMB, GZMH, GZMK, HCK, HCLS1, HLA-DMA, HLA-DRB1, HSPG2, ICAM1, ICOS, IDO1, IFI16, IFI30, IFNG, IGF2R, IGFBP2, IGFBP3, IGFBP4, IGFBP5, IGSF6, IKZF1, IL10RA, IL15, IL18, IL2RG, IL32, IL7R, IRAG2, IRF1, ISG20, ITGA3, ITGA4, ITGA5, ITGB2, ITGB3, ITGB5, ITGB8, ITK, JCHAIN, JUP, LAG3, LAIR1, LAMA4, LAMB1, LAMP3, LAPTM5, LCK, LCP1, LCP2, LHFPL2, LILRB2, LILRB4, LOXL2, LRP1, LRRC17, LST1, LTB, LY86, LYN, LYZ, MARCKSL1, MERTK, MIF, MMP1, MMP11, MMP14, MMP17, MMP19, MMP2, MMP3, MNDA, MPP1, MS4A1, MSN, MTA1, MYL6, MYO1F, NCF2, NCKAP1L, NEO1, NID1, NKG7, NOTCH2, NPC2, NPL, OSBPL3, PAK1, PAK2, PIK3CG, PIM2, PLA2G7, PLAC8, PLAT, PLAUR, PLCG2, PLEK, PLOD2, POU2AF1, PSMB9, PTPN7, PTPRC, PTTG1, PXN, RAC1, RASSF2, RASSF4, RHOA, RHOB, RHOG, RHOQ, RNASE6, RND3, RTP4, RUNX3, SAMHD1, SAMSN1, SEL1L3, SELL, SELPLG, SEMA3F, SERPINE1, SH2B3, SLAMF7, SLAMF8, SLC1A3, SLC7A7, SMO, SP140, SPARC, SYK, TAGLN, TAP1, TBXAS1, TCF7L2, TFEC, THBS1, THBS2, TIMP1, TLR2, TNC, TNFAIP3, TNFRSF17, TNFRSF1A, TNFRSF1B, TNFSF13B, TPM2, TRAT1, UBD, VNN2, VSIG4, WARS1, WIPF1, WNT2B, WNT8B, ZBED2, ZYX

Column: CAM4-12-7639-s009.docx-3-Immunoscore
Caption: Table S1. Table S2. Table S3. Table S4. Table S5  Click here for additional data file
Genes (5): CD3D, CD3E, CD3G, CD8A, CD8B

Column: CAM4-12-7639-s009.docx-3-GEP
Caption: Table S1. Table S2. Table S3. Table S4. Table S5  Click here for additional data file
Genes (16): CCL5, CD27, CD274, CD276, CD8A, CXCL9, CXCR6, HLA-DQA1, HLA-DRB1, HLA-E, IDO1, LAG3, NKG7, PSMB10, STAT1, TIGIT

Column: CAM4-12-7639-s009.docx-3-CTL
Caption: Table S1. Table S2. Table S3. Table S4. Table S5  Click here for additional data file
Genes (5): CD8A, CD8B, GZMA, GZMB, PRF1

Column: CAM4-12-7639-s009.docx-3-TLS_related_genes
Caption: Table S1. Table S2. Table S3. Table S4. Table S5  Click here for additional data file
Genes (64): CCL17, CCL18, CCL19, CCL2, CCL20, CCL21, CCL22, CCL3, CCL4, CCL5, CCL8, CCR2, CCR4, CCR5, CCR7, CD19, CD200, CD28, CD38, CD3E, CD4, CD40, CD40LG, CD5, CD68, CD80, CD86, CD8A, CTLA4, CXCL10, CXCL11, CXCL9, CXCR3, FBLN7, GNLY, ICAM3, ICOS, IFNG, IGSF6, IL10, IL12B, IL15, IL16, IL18, IL1R1, IL1R2, IL2RA, IRF4, ITGA4, ITGAD, ITGAL, LTA, MADCAM1, MS4A1, PDCD1, PRF1, SDC1, SGPP2, SH2D1A, STAT5A, TBX21, TIGIT, TNF, TRAF6

Column: CAM4-12-7639-s009.docx-4-Macrophages_monocytes
Caption: Table S1. Table S2. Table S3. Table S4. Table S5  Click here for additional data file
Genes (44): ADCY7, ARHGAP15, ARRB2, BTK, CCL2, CCRL2, CD163, CD48, CD53, CD84, CORO1A, CTSC, CTSS, CYBB, CYTIP, DOCK2, EVI2B, FCGR1A, FCGR2A, FCGR2B, FLI1, FMNL1, FPR3, FYB1, HLA-DMA, IFI16, IL10RA, IL7R, ITGB2, LAPTM5, LILRB4, LYZ, MERTK, MNDA, MSN, RASSF2, RASSF4, RNASE6, SLC7A7, SYK, TBXAS1, TLR2, TNFAIP3, VSIG4

Column: CAM4-12-7639-s009.docx-4-Macrophages_monocytes_1
Caption: Table S1. Table S2. Table S3. Table S4. Table S5  Click here for additional data file
Genes (45): ADA2, AMPD3, ARHGAP45, B2M, CASP1, CD33, CD86, CD8A, CPVL, CTSL, CXCR4, EVI2A, FCER1G, FCGR3A, FGL2, FGR, FNBP1, GIMAP4, GPNMB, HCLS1, HLA-DRB1, IFI30, IL18, IRAG2, LAIR1, LCP1, LCP2, LST1, LY86, LYN, MPP1, MYO1F, NCF2, NCKAP1L, OSBPL3, PLCG2, RUBCNL, RUNX3, SAMHD1, SAMSN1, SELL, SELPLG, SP140, TNFRSF1B, TNFSF13B

Column: CAM4-12-7639-s009.docx-4-Macrophages_monocytes_2
Caption: Table S1. Table S2. Table S3. Table S4. Table S5  Click here for additional data file
Genes (22): ALOX5AP, APOC1, APOE, C1orf54, C3AR1, CCL5, CD52, CELF2, CSF1R, DAPK1, GNPTAB, HCK, IKZF1, LHFPL2, NPC2, NPL, PIK3CG, PLEK, PTPRC, SH2B3, SLC1A3, WIPF1

Column: CAM4-12-7639-s009.docx-4-lymphocyte_infiltration
Caption: Table S1. Table S2. Table S3. Table S4. Table S5  Click here for additional data file
Genes (16): CCL5, CD14, CD19, CD247, CD37, CD3D, CD3E, CD79A, CD79B, CD8A, CD8B, ESR1, JCHAIN, LCK, LTB, MS4A1

Column: CAM4-12-7639-s009.docx-4-TGF-beta
Caption: Table S1. Table S2. Table S3. Table S4. Table S5  Click here for additional data file
Genes (45): ADAM9, ARHGAP1, ARHGDIA, CD44, CDH6, COL16A1, COL3A1, CTNNA1, CTNNB1, DSP, EFNA5, EPHA2, EPHB2, EPHB3, FN1, HSPG2, IGF2R, IGFBP2, IGFBP5, ITGA3, ITGA4, ITGA5, ITGB3, ITGB5, ITGB8, JUP, LAMB1, LRP1, LRRC17, MARCKSL1, MMP14, MMP19, MMP2, MMP3, NEO1, NID1, RHOQ, SEMA3F, SERPINE1, SMO, SPARC, TCF7L2, TIMP1, TNC, WNT2B

Column: CAM4-12-7639-s009.docx-4-TGF-beta_1
Caption: Table S1. Table S2. Table S3. Table S4. Table S5  Click here for additional data file
Genes (35): BSG, CD59, COL1A2, COL6A1, COL6A3, COL8A1, DVL1, DVL3, EPHB4, FGD1, ICAM1, IGFBP3, IGFBP4, ITGB2, LAMA4, MMP1, MMP11, MMP17, MTA1, NOTCH2, PAK1, PAK2, PLAT, PXN, RAC1, RHOA, RHOB, RHOG, RND3, THBS1, THBS2, TNFRSF1A, VCAN, WNT8B, ZYX

Column: CAM4-12-7639-s009.docx-4-IFN-gamma
Caption: Table S1. Table S2. Table S3. Table S4. Table S5  Click here for additional data file
Genes (43): ADAMDEC1, BIRC3, BTN3A3, CCR7, CTSC, CTSS, CXCL10, CXCL13, CXCL9, CXCR6, CYBB, FCN1, FYB1, GBP1, GNLY, GPR171, GPR18, GZMB, GZMH, GZMK, ICOS, IDO1, IFNG, IGSF6, IL15, IL2RG, IRF1, ISG20, ITK, LAG3, LAMP3, LCK, LILRB2, LYN, NKG7, PIM2, PLAC8, POU2AF1, SEL1L3, SP140, TFEC, TRAT1, UBD

Column: CAM4-12-7639-s009.docx-4-IFN-gamma_1
Caption: Table S1. Table S2. Table S3. Table S4. Table S5  Click here for additional data file
Genes (34): AIM2, BCL2A1, CCL13, CCL18, CCL19, CCL5, CCL8, CD19, CD38, CD3G, CD69, CD79A, CD86, CD8B, CLEC7A, CRTAM, CXCL11, CYTIP, IL32, NPL, PLA2G7, PSMB9, PTPN7, RTP4, RUNX3, SAMSN1, SELL, SLAMF7, SLAMF8, TAP1, TNFRSF17, VNN2, WARS1, ZBED2

Column: CAM4-12-7639-s009.docx-4-wound_healing
Caption: Table S1. Table S2. Table S3. Table S4. Table S5  Click here for additional data file
Genes (14): CORO1C, DCBLD2, E2F1, FLNC, FOXM1, LOXL2, MIF, MYL6, NPTN, PLAUR, PLOD2, PTTG1, TAGLN, TPM2
